Paper: PMC10236621
Source: Rummagene, which extracts columns of genes from supplementary tables. Genes are given as human symbols even where the study used another organism, and not in the table's order.

Column: CAS-114-2375.pdf-9-GIT1_GGIT2
Genes (6): ARG1, ARPC1A, DSC3, GRB2, SDR9C7, SMARCB1

Column: CAS-114-2375-s001.docx-0-Table_S1_sgRNA_sequence_of_genes_in_metastasis-related_library
Caption: for sgRNA generation was obtained from http://www.addgene.org/pooled‐library/zhang‐human‐gecko‐v2/, and purified subsequently by RNase‐free HPLC (Table **S1**)  Appendix S1:  Click here for additional data file
Genes (226): ABCC2, ACADL, ACE2, ACSL1, ADAM12, ADAM32, ADAM9, ADAMTS15, ADCY1, ADD3, ADGRL3, AFF3, AFMID, AGR2, AGR3, AKR1C1, AKR1C2, AKR1D1, ALDH1A3, ALDH3B2, ALKAL2, ALOX15B, ANO1, ANXA8L1, ANXA9, APBB2, APOC2, AREG, ARHGAP39, ATP13A4, ATP6V0A4, ATP7B, BAIAP2, BAMBI, BCAM, BCAS1, BEX1, BGN, BNIPL, C19orf33, C1orf116, C1orf21, C3orf52, C6orf141, C9orf85, CA12, CA8, CACNB3, CALCA, CALCRL, CALML3, CAMK2N1, CANT1, CAPN6, CAPN8, CAPS, CASC3, CCDC74A, CCL7, CD36, CDH3, CDK6, CELSR1, CELSR2, CERKL, CES3, CFI, CGN, CHMP4C, CHPT1, CILP, CLCA2, CLDN1, CLDN3, CLDN4, CLDN8, CLMN, CLSTN2, CMPK2, CNN1, CNNM4, COL10A1, COL12A1, COL1A1, COL1A2, COL3A1, COL6A1, COMP, COMTD1, CORO2A, COX6C, CPA3, CRABP2, CRISPLD1, CTNND2, CTSG, CWH43, CXCL2, CYB5R2, CYP1B1, CYYR1, DACH1, DCLK1, DCPH1, DEFB1, DNALI1, DSG1, ECSCR, EEF1A2, EFNA3, EGFR, ELF5, EMCN, ENPP3, EOLA1, EPHB6, EPHX1, EPN3, ERAP2, ERBB2, ERBB3, ERBB4, ESR1, EVL, F12, F2RL1, FABP7, FADS2, FAM3B, FAR1, FBLN1, FBN1, FBN2, FBP1, FCGR3B, FCN2, FGF13, FGFR1, FGFR3, FIBCD1, FMO1, FRAS1, GABRE, GASK1A, GATA3, GEM, GJB1, GLYATL1, GLYATL2, GNAI1, GPR160, GPX8, GRB7, GREB1, GSTO2, GUCY1A1, HBA1, HBA2, HBB, HEXIM1, HEY2, HMGCS2, HOOK1, HOXA10, HOXA5, HOXA7, HOXA9, HOXC9, HPD, HPGD, HSD17B2, HTRA3, ICA1, IDH1, IER3, IFI27, IFI44L, IFI6, IFIT1, IFIT3, IFITM1, IGF1R, IGFBP2, IGSF9, IL17RB, INPP4B, INSYN2A, IRS1, ISG15, ISYNA1, ITGB4, IYD, JRK, KALRN, KCNG1, KCTD6, KIF12, KLHDC7A, KRT14, KRT15, KRT16, KRT6A, KYNU, LAMA5, LBP, LDB2, LDHD, LGALS12, LGR5, LIMCH1, LIN7A, LMX1B, LPAR4, LRATD2, LRIG3, LRP2, LRRC15, LRRC31, LTF, LY6D, LYNX1, MINDY1, NEBL, NHSL3, RIDA, VEGFD

Column: CAS-114-2375-s001.docx-0-Table_S1_sgRNA_sequence_of_genes_in_metastasis-related_library_2
Genes (226): AFDN, BRMS1, CCN5, CD44, CDH1, CDH2, CXCR4, FN1, GALNT17, HRAS, KISS1, KLF17, LYNX1, LYPD1, LYPD6B, MACC1, MAOB, MAPK10, MCF2L, ME1, MED24, MFAP5, MIA, MLPH, MMP11, MMP16, MMP7, MOGAT2, MOXD1, MPHOSPH6, MPPED2, MPV17L, MRPS30, MSL1, MTSS1, MUCL1, MX1, MX2, MXRA5, MYB, MYCN, MYEF2, NBPF4, NCAM2, NCKAP5, NEBL, NET1, NHERF1, NIPAL1, NOS1AP, NPAS3, NPB, NRIP3, NUDT8, OAS2, OBP2B, ORM1, ORM2, P2RY1, PABPC1L, PALLD, PAPSS2, PARD6B, PATZ1, PBX1, PCDH18, PCDH7, PCDHGA5, PCDHGB2, PCNA, PCSK1N, PDE4D, PDLIM3, PECR, PEG10, PGR, PI4KA, PIK3R1, PIP, PKP1, PLAAT3, PLAT, PLCB1, PLEKHA6, PLEKHF2, PLEKHH2, PLS1, PMEPA1, PNLIPRP3, POLG2, PON3, POTEC, PPM1H, PRAME, PREX1, PROM1, PRR15, PRRX1, PTN, PTPN13, PVALB, PXMP4, QSOX1, RAB11FIP1, RAB11FIP4, RAB17, RAPGEFL1, RBMS3, RBP7, RBPMS, RET, RGL3, RHOJ, RHOV, RHPN2, RMND1, RNASE1, RNF128, RNF43, RSAD2, S100A1, S100A14, S100A9, SAA1, SAA2, SAMD12, SCD5, SCRIB, SEMA3F, SERPINA5, SH3GLB2, SHC2, SIPA1L3, SIX1, SLAMF9, SLC12A2, SLC13A3, SLC16A6, SLC26A9, SLC27A2, SLC41A2, SLC4A11, SLC7A2, SLC9A2, SLCO1B1, SLIT2, SLITRK6, SNRPN, SORBS2, SOX10, SOX13, SPAG16, SPARC, SPINK5, SPRY1, SQLE, SRD5A1, ST3GAL5, ST6GALNAC2, ST8SIA6, STARD10, STC1, STC2, SULT1C3, SULT1E1, SUSD2, SUSD3, SVIL, SYBU, SYCP2, SYCP3, SYNGAP1, SYT1, SYT7, SYTL4, TANC2, TBC1D24, TBC1D9, TBX3, TCAP, TESK2, TESMIN, TF, TFF1, TFF3, TGFB3, THSD4, TIAM1, TM4SF1, TMC5, TMEM100, TMEM150C, TMEM26, TMPRSS11E, TNN, TOX3, TPD52L1, TRIM45, TRPM8, TRPS1, TSNARE1, TSPAN1, TUBB3, TUFT1, TWIST1, UBXN10, UCHL1, UGT2B11, UGT2B28, VAV3, VCAM1, VIM, VSIG10, WNK4, WWP1, XAF1, XG, ZBTB10, ZDHHC13, ZNF239, ZNF334, ZNF467, ZNF483, ZNF552, ZNF572, ZNF703

Column: CAS-114-2375-s001.docx-1-Table_S2_MAGeck_ranking_of_screen_hits_1
Genes (50): ACADL, AFDN, AKR1D1, ALDH3B2, ALOX15B, CALML3, CAPN6, CDH1, CDK6, CILP, CLSTN2, CMPK2, CTNND2, CXCL2, DCLK1, ERBB3, F12, FAR1, FN1, GJB1, GREB1, HEXIM1, IFI44L, INPP4B, IRS1, ITGB4, KYNU, LGR5, LIN7A, LY6D, MPHOSPH6, MSL1, NOS1AP, PCDHGB2, PCNA, PEG10, PIP, PPM1H, RAB11FIP4, RET, RHOV, SAA1, SEMA3F, SIPA1L3, SLC12A2, SOX10, TGFB3, TSNARE1, VCAM1, VSIG10

Column: CAS-114-2375-s001.docx-1-Table_S2_MAGeck_ranking_of_screen_hits_3
Genes (49): ABCC2, ALDH3B2, BCAS1, CDK6, CELSR1, CLCA2, EFNA3, ERBB2, FAR1, FCGR3B, GPX8, GREB1, IFI6, IGFBP2, ITGB4, KIF12, KRT16, KYNU, LGR5, MPHOSPH6, NHSL3, PABPC1L, PATZ1, PBX1, PCNA, PI4KA, POLG2, QSOX1, RAB11FIP1, RHOJ, RHOV, SAA1, SCRIB, SIPA1L3, SLC12A2, SOX10, SYCP3, SYNGAP1, SYT1, SYTL4, TBX3, TGFB3, TMC5, TNN, UCHL1, VCAM1, WNK4, XG, ZBTB10

Column: CAS-114-2375-s001.docx-1-Table_S2_MAGeck_ranking_of_screen_hits_5
Genes (49): ANO1, ARHGAP39, ATP7B, C19orf33, C1orf21, CALCRL, CANT1, CAPN8, CDK6, CELSR2, CGN, CHMP4C, CHPT1, CILP, CMPK2, CWH43, EFNA3, EPHX1, ERAP2, FIBCD1, GRB7, HPD, HRAS, INSYN2A, KLHDC7A, LGALS12, MAPK10, MFAP5, MINDY1, MUCL1, MYEF2, NBPF4, NRIP3, ORM1, PARD6B, PBX1, PCNA, PEG10, POLG2, PRRX1, RHOV, RHPN2, SEMA3F, SLAMF9, SLC26A9, SLC4A11, SRD5A1, TGFB3, TIAM1
